Gene lists read by software from the paper's tables and supplementary files (Rummagene). Names were converted to human gene symbols, whatever the organism studied; row order is not kept.

Genes (7): ATP5PF, F9, F5, F7, F8, F3, F2
Column: cancers-16-03425.nxml-Table_4-Abbreviation

Paper: PMC11475788
